Paper: PMC5120511
Gene lists read by software from the paper's tables and supplementary files (Rummagene). Names were converted to human gene symbols, whatever the organism studied; row order is not kept.

Column: 12944_2016_Article_370.nxml--Primer_Name
Caption: endogenous control and analyzed using the ΔΔCt method. Primer sequences are provided in Table **1**  Primer sequence of Real-time PCRTNF-aIL-1bIL-6IL-10JNKIKKβGAPDH
Genes (5): GAPDH, IL10, IL6, MAPK8, TNF
